Paper: PMC2760826
Gene lists read by software from the paper's tables and supplementary files (Rummagene). Names were converted to human gene symbols, whatever the organism studied; row order is not kept.

Column: v1.xml-Table_2-A
Genes (52): HLA-F, NPTX1, PRKD1, GJB3, CCR5, SSX2IP, EPS15L1, SLAMF6, MAG, HOXB3, EIF4EBP2, TNFRSF17, GAP43, BCL3, ITPR1, MAGI1, RGS11, MYH10, CTNNAL1, CDKN3, ABLIM1, CD276, USP33, BACE1, CRHR1, MBP, PCLO, TEAD2, RPL32, DUSP4, KIF20B, CDH2, BAIAP3, GUCY2D, RPS13, AEBP2, ADD3, PMEPA1, TUBA1B, SRGAP1, PAX6, PHACTR1, GMFG, PRKAA2, PRKCG, GRB2, ABCG2, ACE, OTP, RPS2, CX3CR1, SNX2

Column: v1.xml-Table_3-Name
Genes (130): G0S2, ITGB2, CD63, H3-3A, TMSB10, NAA10, BLOC1S1, SAT1, DDX5, ABCA7, LYN, SYNGR2, PDHA1, SNIP1, SUMO2, GTF3C5, SUB1, CALCR, UGCG, COX7A2, MAP3K11, LAPTM5, CD24, TSPO, SF3A2, ACTB, APOB, FOXO3, SERPINB1, RAD23A, ATP6AP2, CAMLG, TM7SF3, DEK, CST3, AMPH, HNRNPA1, IDI1, PCBP2, EIF4B, TBCA, C1D, HMGB2, F11R, S100A6, CD74, RAN, FOSL1, ANXA1, SLC44A2, GPSM3, CCNI, EXOSC6, PFN1, PNN, NR6A1, SSBP3, ATP5MC2, CKAP4, COPE, HLA-A, ATP7A, GYPC, COTL1, BCCIP, NDUFS5, HNRNPM, ELANE, RAP1B, AHSP, CXCR4, TPT1, ARPC3, CYC1, HLA-C, PAPOLA, PLPP3, S100P, SF3A3, NDUFA1, LSP1, FOS, UBE2D3, AURKAIP1, KLF6, PKM, ATP6V1F, BLVRB, SRSF2, ALOX5, SCPEP1, NDUFA13, NRG1, PMPCB, CST7, UBA52, PSMB1, YBX1, HSPE1, S100A8, TAF9, TNC, RNASE3, CTSW, ARHGAP4, SRP14, SNCA, YWHAB, NFKBIZ, ACTG1, NCF4, CNBP, CHAF1A, UQCRC2, TMC6, TALDO1, CYTH1, UBA1, HSPB1, TMSB4X, H1-10, LCN2, GRN, EIF4H, TGOLN2, BPI, MAFK, HP, SNRPD2, USP7
